Paper: PMC9849137 (part 2 of 3)
Source: Rummagene, which extracts columns of genes from supplementary tables. Genes are given as human symbols even where the study used another organism, and not in the table's order.

Column: 41587_2022_1397_MOESM9_ESM.xlsx-13T_NEvsME_DEG-Unnamed_0
Caption: between 10T- and 13T-cocultured TEGs (Fig. 6b, Extended Data Fig. 8a,b and Supplementary Table **7**)  DEG analyses and common genes corresponding to Fig. 6 analyses
Genes (427): IRF7, CMTM6, JUNB, ARRB2, DGKD, IST1, PNPLA8, STAT1, IFIT1, IFIT3, ETV6, NHERF1, DAPK2, PDE4D, LYST, XCL2, IKBKE, HMGB2, VMP1, CARD19, IFI44, KLHL6, CDC42SE2, ERN1, SUPT4H1, LTB, STOM, G3BP2, PIK3IP1, CYBA, TBL1X, CYLD, MX2, SYNRG, EPB41, SOCS2, DTX3L, PLSCR1, ST3GAL1, GPAT3, PIM1, TNK2, CD74, BABAM2, CD3G, SOCS3, CMIP, SEC14L1, SUN2, DHRS3, OAS1, SORL1, FXYD5, HSD17B12, TRIM25, RFTN1, PACS1, SLFN5, MYO1E, SLC3A2, JARID2, GPR155, MT2A, IFIT5, RAB11A, IFNG, KLHL24, HERC5, RASSF1, SAMD9, CEACAM1, TPM4, LRRFIP1, CCNG2, ATM, APOL6, PTGIR, TNFSF14, TMEM245, PARP12, LIMA1, RHBDD2, ZMIZ2, SERPINB9, TNFAIP3, UNC119, PRRC2B, CRTAM, FURIN, NFKB2, SRGN, ABTB3, PTGER2, TRIM22, ZNF282, PTP4A1, EIF2AK2, LDHA, CD8B, STARD9, SASH3, IL2RG, YPEL3, RSAD2, STMN1, TNFRSF9, IFI35, BRD8, ARID5A, MMD, RBL2, NAMPT, MX1, RCSD1, REL, ARHGEF6, SLAMF6, SEPTIN7, AGPAT4, RIGI, TMC8, LY6E, LEPROTL1, VDR, UBL3, MIS18BP1, EMP3, TMX4, NDUFV2, DUSP4, EML4, SAMD9L, ZNFX1, BIRC3, YWHAQ, EDF1, JUND, LGALS9, POU2F2, GBP4, FOSL2, GK, BST2, SAMHD1, PREX1, NPIPA5, COX4I1, MAN1C1, GNA15, RGS1, MYADM, IER5, CDKN2B, CNN2, OAS2, NPIPA1, OASL, TSC22D4, GAB2, ANP32B, NEDD9, TRAFD1, CYB561D2, IFITM3, ARHGAP35, FTH1, ZBTB44, NIN, BHLHE40, HECA, SLC39A8, TRAT1, DENND3, TNFSF10, NFKBIA, CD38, CCR2, CISH, GATA3, NUP188, CXCR4, CDKN2C, SLC16A7, PSME2, SNAP47, GSPT1, PSMB9, HIVEP1, RNF44, TNFRSF1B, EGR2, CENPE, VIM, IFITM2, RPS6KB1, EIF5A, HLA-F, TBL1XR1, XAF1, ATOSA, CSF2, CD4, TAF9, SH2D2A, EEIG1, MYO1F, STK17A, KAT2B, GBP5, PRKCH, CD82, SYTL3, MCUB, SET, CALM2, IL2RA, H2AZ1, MAF, NFKB1, PNPT1, DDIT4, MLXIP, CSF1, TCF7, ICAM2, ADAM19, AHI1, ADCY7, ASXL2, PGAP1, LCK, SOCS1, NFKBID, MAP1LC3B, PARP9, GNG4, H2AC6, LRRC8D, JOSD1, ADA, DOCK10, LAT, CELF2, MB21D2, CYSLTR1, DUSP5, FYB1, BCL2L1, GPR171, SHISA5, DNAJA1, LBH, CD55, GBP1, ZNF655, XCL1, NR4A1, CCL5, ABLIM1, EPSTI1, DDX60L, CDC25B, CHUK, EVL, RILPL2, CREM, ATP2B4, ITM2B, ISG20, CMPK2, TRIM21, RUNX3, IRF4, PDE4B, IL4R, TNFRSF25, LAP3, ENTPD1, TAP1, CCL4L2, WARS1, ARHGEF12, STAT4, KCNAB2, PHLDA1, PLPP1, MFNG, MCL1, ZC3H12A, TRAF3IP3, NFATC3, TMEM120A, PDE7B, AP3M2, IFI44L, SYAP1, GADD45B, ATP6V1G1, CDKN1A, ITGAL, BCL3, ARID5B, RELB, TUT4, DEK, NMT2, CHMP5, GRAMD1A, GADD45G, MTERF4, HAVCR2, EMB, CKAP2, GPRIN3, ANKRD11, UBE2L6, NINJ1, PIM2, APOBEC3G, DUSP6, ERMP1, CD69, HELZ2, PHF11, SIPA1L1, ADGRE5, OGT, OAS3, PIM3, SEPTIN9, RAB11FIP1, TANK, ALOX5AP, TNFSF8, NDFIP2, PIGX, IL12RB2, TIA1, PCMTD2, PDCD4, HEG1, TC2N, STARD4, RAMP1, HERC6, HLA-DRB1, DIP2A, PDE7A, KDM3A, ADO, TNF, CD83, NLRC3, FOXP3, FKBP1A, PDE4A, PRKX, IL32, CD7, STAT2, STIP1, ZAP70, TNFRSF4, NFKBIZ, GZMB, SLC4A7, ARAP2, APBB1, SP110, B4GALT5, CCND2, CCL4, SRPK2, SBF1, LAYN, PML, NCOA3, ESYT1, GNG2, HMGB1, CDK6, JAML, SNX9, CERK, RGS16, BCL2, DCAF11, GOLGA7, DDX60, STK38, PRDX5, EHMT1, SDC4, IL18R1, BRWD1, SNX10, IFIH1, ARHGEF1, FLNB, DENND2D, PPP1R2, KDM7A, MAL, SHFL, ATP8B2, FRMD4B, DHX58, TRAF1, ADAR, PKM, ACTB, ORAI1, PARP14, ADD3, IFI6, PCSK7, IKZF4, TNFRSF18, HUWE1, ISG15, SH2D1A, SCML4, ATXN3, SMAP2, NCDN, SOS1, CITED4

Column: 41587_2022_1397_MOESM9_ESM.xlsx-10T_NEvsME_DEG-Unnamed_0
Caption: between 10T- and 13T-cocultured TEGs (Fig. 6b, Extended Data Fig. 8a,b and Supplementary Table **7**)  DEG analyses and common genes corresponding to Fig. 6 analyses
Genes (283): IKZF4, ITGAL, ATOSA, STK38, KIAA0040, VMP1, IL32, SAMHD1, SH2D2A, NMT2, DUSP5, HAVCR2, TCF7, UBL3, PFN1, SUPT4H1, TNFAIP3, CXCR4, CNN2, RNF207, ZBTB44, RPL36, RASSF2, PRKCH, STAT4, RHBDD2, IKBKE, JAML, PKM, SORL1, SNX10, VPS51, SEPTIN7, NUSAP1, SOCS2, HLA-F, STK17A, LCP2, MMD, STX3, TNRC6B, MDN1, B4GALT5, ANKRD11, MKI67, TNIP1, LITAF, TMEM43, IL2RG, TBCC, SUSD6, SLC4A7, LDHA, SLAMF7, CREM, FURIN, SKAP1, PTGER2, ABLIM1, HDGFL3, CEACAM1, TPP2, SKIC3, GLB1, NUP188, HEG1, ACTB, PIM2, NFKBIA, NDFIP2, CISH, EEIG1, HMGB1, DPP4, PIM1, LMNA, ARHGAP25, CKAP2, ABTB3, MB21D2, IL18R1, FLNB, POU2F2, NIN, PLPP1, CDKN2C, DUSP4, CDK6, TYMS, BCL2L1, TPM4, ADGRE5, PDE4A, NUP62, IRF4, MCL1, FOXP3, NCDN, EIF5A, ATP6V1G1, TIA1, CBLL1, HECA, IST1, STX1A, RAB11FIP1, PIK3IP1, YWHAQ, ADD3, ZMIZ2, GPRIN3, SMC6, HAPLN3, IL2RA, CDKN2B, ALOX5AP, SEC14L1, PPP2R5C, DUSP6, SH2B3, SEPTIN9, CYLD, SP100, MRPS5, PARP9, TNFRSF4, CD82, RELB, ZNF655, TNFSF14, ENTPD1, IL27RA, RFLNB, NCOA3, CD59, SH2D1A, YPEL2, SDHD, ARID5A, STAT1, CYB561D2, REV3L, LRRC8C, KAT2B, TMEM200A, MAL, HNRNPUL1, ADAM8, OAS3, RCSD1, CARD19, CYBA, SLFN5, CBFB, SCML4, MYO1F, NFATC3, HIVEP1, MXI1, FOXO3, PYHIN1, GAB2, JAK3, SOS1, LTB, SLC39A8, DENND2D, EVL, BCL2, PHTF2, TK1, TAB2, NFKB2, SDC4, RASSF3, CRIPT, MYADM, YPEL3, NACA, TRAT1, LAYN, IL12RB2, TMEM120A, GZMB, KLHL6, PDCD4, SUN2, NPAT, ADAM19, DAPK2, SOCS1, SRPK2, CDC25B, SH3BP5, BRD8, STIP1, CTDSP2, CCL4L2, TAPBP, NINJ1, RGS16, TAP2, EMP3, H2AZ1, ERMP1, LEPROTL1, CLDND1, CD7, CSF2, ANTXR2, LBH, TIPE2, EPB41, TNF, MIS18BP1, CCND2, IL4R, KPNA4, DOCK10, ARL4C, NFKB1, CCL4, IFITM2, HDAC1, SNAP47, PDE4D, KLHL24, RUNX3, CDC42SE2, CYSLTR1, IFNG, TAF9, SLAMF6, JUND, GBP5, BHLHE40, TUBA1B, HMGB2, G3BP2, GK, PRKX, PREX1, FRMD4B, PIGX, CD4, RGS10, STMN1, DEK, SIPA1L1, MAF, TC2N, PDE7A, BABAM2, SMAP2, SRGN, TMEM245, TNFRSF25, TTC7A, SMC4, RAB27A, GNG2, ANP32B, BCL3, GRAMD1A, APOL6, PHLDA1, KYAT3, GOLGA7, IFI16, NLRC3, PACS1, CENPE, FYB1, TANK, GBP4, BIRC3, PCMTD2, SYTL3, DENND3, BTG1, TMX4, GPR171, TNFRSF1B

Column: 41587_2022_1397_MOESM9_ESM.xlsx-common_SE_markers-x
Caption: between 10T- and 13T-cocultured TEGs (Fig. 6b, Extended Data Fig. 8a,b and Supplementary Table **7**)  DEG analyses and common genes corresponding to Fig. 6 analyses
Genes (534): IFNG, PIM3, SLC16A1, AK2, IL4, ATP2A2, TRAF3, EVI2B, GADD45A, SEH1L, HSPA5, YES1, PAICS, STARD4, TXLNG, NPM1, CD70, TET2, SDCBP, KLF10, NAF1, B3GNT5, IER5, RNF19A, CD44, PTBP1, PGAM1, TNIP3, PKM, IL13, GNL3, BYSL, NAB2, HSPA8, GSPT1, NETO2, DDX5, GPAT3, ZBED2, ATP1B1, GOLIM4, XCL2, CHD4, SLAMF1, PA2G4, EIF2S1, NOP10, MRPL32, MAPK1IP1L, PTPN22, VAMP1, ILF2, EIF1AX, NFE2L3, ARFGAP3, METAP2, DKC1, SERPINE2, UCHL3, EGR2, URB2, BCL2A1, SPRY1, ADO, TMEM70, ARL5B, BTG2, SERPINB9, HIF1A, NUDT4, TNFSF10, TNFSF14, CCT5, VCL, CAPN15, TBC1D4, PKIA, RHEB, EIF3J, CD200, FBXO30, MPP1, EGR3, RANBP1, RGS16, TNFRSF18, CD55, RAP1B, DNAJA1, TNFRSF9, HOPX, GEM, PGGHG, DNTTIP2, TNFRSF1B, SLC35F2, SACS, EIF5B, WDR36, FASTKD2, RFK, GADD45B, BZW1, ECE2, WDR43, TGFBR3, MTHFD2, TET3, HEATR1, IL2RA, CD40LG, CSF1, CD83, NIFK, METRNL, CMC2, CSF2, HSP90B1, NFKBIA, TBX21, DCTPP1, CFLAR, EIF4A3, NOP56, NR4A3, GABPB1, AMD1, SFXN1, SOCS1, XCL1, RASSF5, AGFG1, CEBPZ, KLF9, NAMPT, SEMA7A, HSD17B12, UTP4, KPNA2, GPR18, BTG3, ARHGEF3, CTNNA1, ZC3H15, HBEGF, GLRX3, POLR1G, PIP5K1B, SRGN, CPD, RIOK1, OTUD4, IFRD2, CRY1, FAM107B, TNF, RYBP, DOT1L, TOP1, CAMK2D, FAM3C, MYO1E, BIRC3, POLR1B, C21orf91, SLAMF7, HSPD1, UFM1, LRRC8B, RILPL2, TFRC, SLC3A2, LTA, TOMM40, ARF4, RCL1, SNRPF, MYBBP1A, FOSL2, PHLDA2, ZFP36L1, CCT3, IL3, IRF4, NDFIP2, RABGGTB, HIVEP3, PTRH2, ENO1, CCL4, TGFBR2, RPL22L1, RGCC, ZSWIM6, EDARADD, POU2AF1, SHC4, ATP13A3, CCL1, EIF2AK3, MCOLN2, NOP58, CDK4, UCK2, FOSB, CREM, RSL1D1, YWHAG, OTUD1, YBX1, MRPS35, EMP1, RAB11FIP1, IL2, LARP4, PAM, SBDS, SIAH2, SPAG1, MYC, OSM, CCL3, NDUFAF4, RBM8A, CD109, FAM89A, NUCB2, PPRC1, MRTO4, COPRS, STAT5A, SFPQ, POLR2K, EPOP, SERBP1, CDC42EP3, TRAF4, DPH2, PUS7, GCNT1, ATP8B4, SLA, HSPA9, IL23A, NHP2, SMC5, CDKN1A, RBMX, TM2D3, DUSP4, SRM, NR4A1, RBM12, DDX21, SLC25A32, TXN, SLC27A2, MAP2K3, FOSL1, PFDN2, CEMIP2, IGF2R, UBASH3B, NOP16, PRDX1, AGO2, CLCF1, VMP1, SLC35E4, NFKB1, CCDC86, GTPBP4, LIF, GZMB, CENPV, YRDC, TNFSF9, NEDD9, TRAF1, SMS, AIMP2, RGS10, LDHA, DUSP6, FASN, SLC7A1, EIF4E, SRSF7, SMOX, NIPA2, LRRFIP1, URB1, TSLIG3A, NACC1, EBNA1BP2, HEG1, NR4A2, BHLHE40, GRPEL1, KDM6B, CTPS1, APOBEC3G, SQLE, TGIF1, GEMIN5, BZW2, HSP90AB1, SNTB2, ELOC, IL18RAP, RRP9, WARS1, NOLC1, PNO1, RBBP8, SEC61B, PTPN7, VASP, NFKBID, NXT1, FLT1, NFIL3, PSMD13, GLUD1, AMIGO2, PPAN, MAMLD1, KIF3B, TRIB1, ZNF706, PPA1, PLAGL2, FKBP4, HMGCS1, CKS2, ARHGAP21, DUSP2, NOP2, LYAR, RAB8B, SLC29A1, SLC1A5, SH2D2A, SRGAP2, NIP7, ATP1B3, TESK1, ZBTB21, VDR, PPP1R15A, FMNL3, UTP3, NME1, IRF8, HNRNPA2B1, GFOD1, RRP15, PTGER4, TRABD2A, TAGAP, HK2, HSPH1, PXK, PHF6, DUSP5, TRAF5, HSP90AA1, GLS, CYCS, KBTBD8, PPTC7, PLK3, DDX3X, SLC43A3, TRMT10C, STK17B, NUCLEOLIN, RUNX3, PPAT, TRIM8, IL12RB2, FOS, RPF2, ABTB2, SLC7A6, ACSL4, ANKRD33B, KCNK5, DNAJC2, GPATCH4, ID2, FABP5, PUM3, HNRNPAB, CASS4, UTP14A, ETF1, IL21R, OSBPL3, NCEH1, RRAS2, SLIRP, UGCG, CLUH, ESYT2, ETS2, SYNJ2, CD82, WDR1, DNMT3A, CDK6, H3-3B, SRPRB, PRF1, PLEK, MAP3K8, MAK16, TPI1, CSRNP1, RDH10, PRNP, SNRPD1, POLR1C, PTPRE, ICAM1, POMP, DIMT1, PDCD1, TIMM23, DCUN1D5, MAPKAPK2, HRH2, TSR1, EED, CCL3L3, CCT4, IMP4, BCCIP, BRIX1, BACH2, KLRC1, JUN, ZEB2, PRKD3, MAPK6, TDG, RHOG, GNL2, SCD, TUBA1C, GAPDH, ABCE1, FASLG, TIMM8B, SH2B3, NINJ1, LRIG1, JUND, MAPRE2, MAT2A, PSMA7, MRPS6, CCL4L2, ZBTB32, MTPAP, SNU13, UTP11, EGR1, PFKP, DCUN1D3, NTRK1, RHOH, ESF1, FYN, DUSP14, JARID2, METTL1, VSIR, SGK1, TMEM64, CRTAM, PHLDA1, NCOA2, JUNB, DCAF13, NIPA1, TUFM, USP12, NDFIP1, SELENOK, NFAT5, P4HA1, IER3, NOP14, AFAP1L2, PELI1, REL, ELL2, ARHGEF2, GRAMD4, AGK, GADD45G, CHSY1, WDR12, SAMSN1, IARS1, ZC3H12C, SPEN, ITPR1, PPP1R2, CCT2, RAN, C1QBP, RRP12, XIRP1, YBX3, SLC7A5, SLCO4A1, SLC39A14, NFATC1, TRA2B, BCL2L1, SDC4, MFSD2A, CRIM1, PRDM1, CRYBG1, GNG4, ODC1, SMIM15, TMEM88, CD69, KIF21A, CBLB

Column: 41587_2022_1397_MOESM9_ESM.xlsx-13T_SE_markers-x
Caption: between 10T- and 13T-cocultured TEGs (Fig. 6b, Extended Data Fig. 8a,b and Supplementary Table **7**)  DEG analyses and common genes corresponding to Fig. 6 analyses
Genes (257): CCND2, EIF3B, ENOPH1, MAPRE1, GFM1, DHX15, WDR3, BTBD19, ABCF2, MAP4K5, MDN1, TLNRD1, CDC123, NAA20, BAIAP2, POFUT1, KDM5B, DIAPH1, LCP1, NOL10, CHORDC1, SERTAD2, POLR2H, STARD7, KRR1, HNRNPK, HPCAL1, EIF4ENIF1, ALCAM, LARP1, PWP1, RBPJ, PTPN1, LYPLA1, SNX10, IPO7, DDX55, STK26, AKAP13, HNRNPC, SUSD6, HNRNPF, KIF1B, UBA2, RAB10, UTP15, LARP1B, PMAIP1, CD80, FUS, AK6, TAF1D, NOC2L, ITPRIPL2, CHUK, UTP25, YWHAE, LRRC59, WNK1, NCBP2, NFE2L2, GNPTAB, AKAP11, RPS6KA3, SLC12A6, NUP58, LMNA, QSOX2, PTMS, PAPOLA, PLD6, OGT, AFTPH, TMEM33, YWHAQ, MPHOSPH10, CDKN2D, MTA1, UTP23, MRPL36, NUP62, ECD, SIPA1L1, DUS1L, CCT8, CDV3, RTCB, RPP40, EIF3A, MAN1A1, SRSF2, WDR77, ZDHHC9, FAM241A, SLC20A1, TDP1, PIP5K1C, ZNF593, EIF5A, PECAM1, PANX1, STX11, SEPTIN11, ACTG1, LYST, SLC25A22, MTMR2, BOP1, MIEF1, CREG1, ALG2, CAMKK2, ACTB, COX20, PMM2, CPSF6, AKAP1, FARSA, RPIA, CTNNB1, PSME3, AK4, GPD2, ATP1A1, MDFIC, TPM4, SERTAD1, PDE12, AEBP2, VDAC1, SET, TCERG1, PRELID3B, IDI1, ELOA, IDH3A, PICALM, NSUN2, CHD1, CERS6, UTP20, PPP1R16B, NOL6, BLTP3B, SUPT4H1, MRPL3, PITPNB, ASAP1, RPS6KB1, RAP1A, RRP1B, POLR1F, DDX18, HDAC2, SLC4A7, CD58, CD8A, ADGRE5, STRBP, BAZ1A, MLLT6, E2F4, TFB2M, ATIC, IKZF3, SNRPB2, HNRNPH1, LRPPRC, STX3, NAA15, RAB21, VDAC2, ISG20L2, B3GALT6, SMARCA5, LBH, SLC25A33, TNFAIP3, RBM3, TFAM, HPRT1, FNBP1, NMD3, MRPL4, TXNRD1, RRP1, KHSRP, PTPN11, DHX9, GRAMD1B, CD2, EID1, SINHCAF, MARS2, ADAT2, NOPCHAP1, PEAK1, TRMT1, DCAF4, PLEKHB2, SRPK1, KIF2A, SRGAP2C, CCT6A, COTL1, RCOR1, TARS1, UBE2N, DSTYK, LRP8, UBE2W, BPNT2, SEMA4D, TASOR2, RAD54L2, ANKLE2, HIVEP2, SFI1, OTUD6B, SRF, PPP1R15B, HNRNPLL, DNAJB11, RBM17, DDX10, GART, BMS1, CD226, GBP2, UBIAD1, G3BP1, PAK1IP1, HSPA4, RCC2, UTP18, INPP1, ITK, GOLGA4, LAG3, TNFRSF4, CHKA, PTCH1, SELENOT, PHB1, SNRPD3, FUBP1, EIF4G1, ZNF827, TIMM17A, HNRNPR, POLR3H, PARK7, LRRN3, BCL2L11, SPINK2, SELENOI, CFAP20

Column: 41587_2022_1397_MOESM9_ESM.xlsx-10T_SE_markers-x
Caption: between 10T- and 13T-cocultured TEGs (Fig. 6b, Extended Data Fig. 8a,b and Supplementary Table **7**)  DEG analyses and common genes corresponding to Fig. 6 analyses
Genes (71): MAML1, KYAT3, HLA-DMA, FXYD3, TIPE2, SNRPB, AIM2, FRMD4B, HECTD2, MAL2, MT2A, COPE, MSMO1, CYB5D1, ZNF121, EVI5, S100A16, OTUD7B, TUBA1B, MRPS5, NDUFB2, CXCL8, TYMS, PTP4A1, NKG7, SOCS3, PSMD12, PRSS23, MAFF, DUSP8, POLR3C, ZFAND5, TIMM10, SEC61G, CXCL17, DYNLT3, NUP35, SLC2A1, KRT7, CD48, BANF1, PIGT, ANP32E, EHD4, GNA13, PLAU, CD24, DMKN, UBE2E3, PPP1R1B, CIAO2B, MICAL2, PPIF, CD160, MPZL3, EIF1, CHCHD2, AHSA1, KRT8, SPAG9, NFKBIZ, RRAGA, FASTKD5, PEA15, ANXA2, RIC8A, NECAP1, DHX33, PRMT2IP, WDR74, S100A14

Column: 41587_2022_1397_MOESM9_ESM.xlsx-common_Exposure_markers-x
Caption: between 10T- and 13T-cocultured TEGs (Fig. 6b, Extended Data Fig. 8a,b and Supplementary Table **7**)  DEG analyses and common genes corresponding to Fig. 6 analyses
Genes (133): GPRIN3, IFITM2, CDK6, PIM2, MAF, RUNX3, CD7, DOCK10, NCDN, APOL6, TRAT1, IL2RG, ADGRE5, CCND2, BHLHE40, PLPP1, SNAP47, SOS1, RHBDD2, GNG2, PARP9, SDC4, CXCR4, STAT1, TANK, CD82, FOXP3, GK, SH2D2A, TNFRSF1B, MMD, CYBA, NCOA3, CREM, HLA-F, EIF5A, CDKN2B, GBP4, ZMIZ2, IL2RA, RAB11FIP1, IKZF4, ZNF655, LTB, FLNB, PRKX, SYTL3, STIP1, SAMHD1, HAVCR2, ADAM19, VMP1, PDE4A, CYLD, ACTB, HEG1, BCL2L1, NFKB2, G3BP2, TMEM120A, TNFSF14, NFKB1, BCL3, SRGN, TNFRSF25, NDFIP2, GBP5, GPR171, ALOX5AP, B4GALT5, IRF4, GAB2, DUSP5, ARID5A, SLC39A8, IL12RB2, BIRC3, PKM, POU2F2, ABTB3, TNFRSF4, SOCS2, HIVEP1, JUND, SOCS1, SIPA1L1, LAYN, CYSLTR1, EMP3, DUSP4, MYADM, KAT2B, SMAP2, BCL2, IL4R, LDHA, CSF2, CD4, SNX10, MB21D2, NINJ1, PTGER2, TIA1, MAL, SEC14L1, RELB, IL32, ENTPD1, IL18R1, PHLDA1, IKBKE, OAS3, TNFAIP3, FURIN, FRMD4B, STAT4, DENND3, PIM1, CEACAM1, DUSP6, IFNG, CCL4, RGS16, GZMB, MCL1, TPM4, PDE4D, PIGX, CDC42SE2, TNF, CISH, CCL4L2, NFKBIA

Column: 41587_2022_1397_MOESM9_ESM.xlsx-13T_Exposure_markers-x
Caption: between 10T- and 13T-cocultured TEGs (Fig. 6b, Extended Data Fig. 8a,b and Supplementary Table **7**)  DEG analyses and common genes corresponding to Fig. 6 analyses
Genes (153): HUWE1, APOBEC3G, ARID5B, AP3M2, CALM2, IER5, PARP14, RIGI, TAP1, SLC3A2, PDE4B, XCL1, SHFL, DDIT4, NFKBIZ, GADD45B, ISG15, PSME2, NR4A1, RGS1, LAP3, CCR2, XAF1, ST3GAL1, AGPAT4, TRAFD1, PTP4A1, PHF11, RSAD2, DTX3L, GPAT3, ZNFX1, ORAI1, CMPK2, JUNB, CD83, PTGIR, PNPT1, PSMB9, GATA3, SYAP1, SAMD9, DHX58, CMTM6, IFIT5, TNFSF10, SNX9, IFI44, IFI6, SAMD9L, GSPT1, CD38, SHISA5, ARAP2, ESYT1, GBP1, PLSCR1, XCL2, PDE7B, TRAF1, GADD45G, IFI44L, LY6E, EIF2AK2, TNFRSF18, PGAP1, IFI35, MX2, IFIH1, PIM3, CRTAM, IFITM3, HSD17B12, ICAM2, NAMPT, TNFSF8, CD69, OAS1, RILPL2, PARP12, IFIT1, VDR, MAN1C1, HLA-DRB1, IRF7, NEDD9, CITED4, ADO, TBL1X, ISG20, CMIP, NFKBID, TRIM22, WARS1, SP110, REL, CD55, OAS2, PRDX5, RFTN1, CSF1, UBE2L6, NDUFV2, ZC3H12A, AHI1, COX4I1, OASL, PML, ETV6, TRIM21, RAMP1, MT2A, DDX60L, MX1, EML4, EPSTI1, LIMA1, CDKN1A, LYST, FXYD5, EDF1, CD74, RAB11A, STARD4, IFIT3, ZNF282, FTH1, TNFRSF9, JOSD1, HELZ2, GNA15, DNAJA1, BST2, HERC5, SERPINB9, HERC6, UNC119, SOCS3, DHRS3, DCAF11, JARID2, LGALS9, TRIM25, DDX60, GNG4, STAT2, FOSL2, MYO1E, EGR2, ADAR, TNK2, ASXL2, CHMP5

Column: 41587_2022_1397_MOESM9_ESM.xlsx-10T_Exposure_markers-x
Caption: between 10T- and 13T-cocultured TEGs (Fig. 6b, Extended Data Fig. 8a,b and Supplementary Table **7**)  DEG analyses and common genes corresponding to Fig. 6 analyses
Genes (37): VPS51, STX1A, SH3BP5, PFN1, NUP62, RAB27A, TAB2, KIAA0040, CLDND1, ARL4C, SH2B3, HNRNPUL1, TTC7A, STX3, CBFB, RASSF2, JAK3, TNIP1, DPP4, HDGFL3, GLB1, PHTF2, ADAM8, LRRC8C, LCP2, TAPBP, HAPLN3, TMEM200A, PRKCH, ANTXR2, IL27RA, RFLNB, NACA, TAP2, LMNA, SUSD6, RNF207

Column: 41587_2022_1397_MOESM9_ESM.xlsx-13T_SE_vs_10T_SE_DEG-Unnamed_0
Caption: between 10T- and 13T-cocultured TEGs (Fig. 6b, Extended Data Fig. 8a,b and Supplementary Table **7**)  DEG analyses and common genes corresponding to Fig. 6 analyses
Genes (260): SRSF5, ISG20, NHP2, GRAMD1B, IFI44L, TNIP1, YBX3, AKAP11, RBM3, DDX60, OAS2, SMARCA5, DSTYK, RPS6KB1, ERAP1, IFIH1, ATP1B1, IFI35, MDN1, ESYT1, DPP7, PDIA6, TNFRSF4, EIF2AK1, BCL2L1, SAMD9L, VPS51, YME1L1, BPNT2, LGALS9, TRIM33, SMS, CXCL17, PPP1R1B, DDX60L, LARP1, CRTAM, TNF, DHX33, MACROH2A1, ARAP2, ADAR, CTBP1, ADO, RANBP1, PPAT, EPSTI1, PSME2, CCL4L2, ZBTB32, ISG15, FOXO1, CHMP5, PRKCH, MYO1G, UQCRB, ANXA11, SAMD9, GOLGA3, WDR1, PLEC, PAPOLG, OASL, POLR2E, FKBP1A, SH3BGRL3, LAYN, UBE2L6, GBP2, GAK, CCT7, GBP1, PPP1R12A, ABHD17A, ACTG1, STAT1, TOMM7, SP100, STK4, S100A16, IFIT3, SEMA4D, TPM3, RBM25, ARHGEF2, FLNA, LRRC8C, MX2, GATA3, RGS16, DMKN, IPO7, PTMA, SEC14L1, EIF3A, TAPBP, MT-ATP8, HERC5, AIMP1, CD164, BAZ1A, TGFBR3, PIK3R1, OSBPL8, CCL3, MRPL12, DDX10, G3BP1, SHFL, GLB1, LPXN, MAF, HNRNPR, PUM1, ABCE1, NFKBID, SRSF2, LIF, EIF3B, GPAT3, STARD4, SNX5, PPM1K, PNPT1, GNG5, ST3GAL1, RPL36, IFI16, SERBP1, TRIM69, DCAF11, IKZF3, PARP14, IKZF1, ARID1A, NTRK1, RPS18, OAS3, HSP90AB1, SMC5, SREBF2, IER3, TCERG1, ATXN1, IRF1, SET, SERPINB9, CD24, IFIT1, ECPAS, TRABD2A, MRPS5, MX1, TNFRSF9, RNF213, PRPF40A, LRRFIP1, RNF125, PARP9, PPP1CA, CCL3L3, RPL18A, SP110, IL2, FXYD3, IFIT5, CDK6, EMP3, DDX21, EIF2AK2, JARID2, TMEM33, PLSCR1, IFNG, GBP4, NAAA, PHACTR2, SH2D1A, RPL39, SRM, ITK, LITAF, MYCBP2, SFI1, SLC3A2, SNRPD3, LASP1, PAPOLA, PLAGL2, FAM120A, CASP7, LCP1, CORO1A, DUSP6, XAF1, C6orf62, GOLGA4, SNX9, NAA15, ZNF655, SSR1, COTL1, BCL2L11, PARP12, FBXL3, DTX3L, CD38, NDUFB2, LAG3, TXNRD1, PTMS, CD82, CACUL1, HAVCR2, TAP1, CMPK2, UBE2G2, RIGI, CHST12, KRT7, IRF7, TESC, NACA, HSPA8, AGFG1, RSAD2, KPNB1, MAL2, CSF2, IFI6, KRT8, TMEM123, HELZ2, RBPJ, APOL6, LAP3, TRIM22, S100A14, MYH9, CCL4, VDR, DCAF7, COPE, OAS1, GFOD1, SLC27A2, VOPP1, ZNF664, RPL41, BDP1, ERBB2, RHBDD2, NPIPB3, PPP4R2, TNFRSF18, KRR1, AKAP9, IFI44, WARS1, MAN1A1

Column: 41587_2022_1397_MOESM9_ESM.xlsx-13T_NE_vs_10T_NE_DEG-Unnamed_0
Caption: between 10T- and 13T-cocultured TEGs (Fig. 6b, Extended Data Fig. 8a,b and Supplementary Table **7**)  DEG analyses and common genes corresponding to Fig. 6 analyses
Genes (115): MX2, XCL1, HERC6, MX1, IRF7, CD3G, PTK2B, TMEM43, LIMA1, ISG15, CCND2, ARHGEF1, SRGN, IL12RB2, DUSP2, OASL, IFIH1, OAS2, PCNA, PHF11, DTX3L, RFLNB, OAS1, ATXN3, LRRC8C, IFIT3, CHMP5, ISG20, LCP2, PARP9, XCL2, IFI16, RSAD2, NACA, SYTL3, SAMD9L, RPL36, PARP14, CD59, NUP62, CSRP1, DHX58, HLA-DMA, TPI1, VPS51, IFI44, XAF1, SHISA5, TAP2, UBE2L6, IFI44L, IFI35, DDX60, OAS3, IFI6, PNPT1, RPS6KB1, PRKCH, RIGI, IFIT1, ATP1B3, SP110, EPSTI1, STAT2, CRTAM, LRRFIP1, PRDX5, EIF2AK2, GAPDH, HERC5, TNFSF10, TRIM25, DCAF11, LAP3, SAMD9, PARP12, IFIT5, RAB27A, DDX60L, MRPS5, TRIM22, PLSCR1, NINJ1, PNPLA8, CREM, CALM2, RAD54L2, CMPK2, DNMT1, PPP4R2, RHBDD2, STAT1, LGALS9, PML, LY6E, PTMA, RPL14, SP100, SHFL, ADAR, DDIT4, SAT1, ESYT1, SERPINB9, MT2A, SDHD, ZNF655, GZMB, HELZ2, DUSP4, DUSP5, FTH1, TIPE2, PPM1K, FKBP1A

Column: 41587_2022_1397_MOESM8_ESM.xlsx-DEG_Savas-gene
Caption: genes40 and prognostic value for patient survival (Extended Data Fig. 7a–d and Supplementary Table **6**)  DEG analyses between different tumor-infiltrating lymphocyte populations (from Savas et al.41 or Azizi et al.40)
Genes (1132): TYMS, YEATS4, CCT4, RMI2, H1-0, NFKBIA, ANXA1, RFWD3, MX2, JAML, MARCKSL1, CACYBP, GLRX5, TRAIP, NME1, IFI44L, SDF2L1, CENPP, CCT7, PRC1, PSMA4, NMB, COL9A2, KPNA2, CDK2, LPAR6, IL6ST, GPR183, TK1, H1-3, ABI3, DDX39A, NUP37, IFIT5, H2AC20, CDCA7, EPHX2, NCOA7, S100A4, HLA-DMA, AURKB, MBOAT7, RFK, DTHD1, WARS1, IKZF2, GPR155, GTPBP8, CORO1B, HERC5, ITM2A, INSIG1, MYO1G, CD74, TFRC, B4GALT1, TMPO, FUT7, HNRNPA2B1, RAB27A, MAF, DLGAP5, CKAP5, AREG, MRPL23, ZFP36, GPR34, CARHSP1, TMEM237, TROAP, NUCLEOLIN, TIFA, GADD45G, AKAP5, SLA, MRPL27, LYRM4, CRIP1, GINS2, PSMA2, GALNT2, NR4A2, GNG8, PARK7, IFIT3, STAM, BCAS3, MT1X, KIF2C, SLBP, XCL2, RAD51, EBI3, CCL5, PKMYT1, MT1E, PHPT1, SNRPD1, TOP1, RANBP1, CTNNA1, LRRC61, TCF19, NINJ1, SLC75A1, NCK2, EXO1, LAYN, RGCC, TUBB, SLAMF1, F2R, PA2G4, CSF1, PKM, ANKRD35, SNRPA1, DUSP4, AKIP1, EBNA1BP2, RFC5, ITM2C, GGH, IMPDH2, RNASEH2A, DESI1, METTL8, CCL4L2, CDCA4, CD40LG, MYADM, CD79A, ANP32E, LY6E, ASPM, SLC29A1, TIMM13, ATP1B1, AKR1B1, IL1R2, NCF4, LAT2, CDKN3, ZBED2, CENPW, LIMA1, IGFBP4, ORC6, C1orf56, KIF14, THOP1, NAB1, ZFAND2A, HLA-DQA1, GZMB, AQP3, MAP1LC3A, ACOT7, CCNG2, HSPA1B, TNFRSF18, TNFRSF1B, CD59, TIMP1, MRTO4, MZT1, RGS2, REL, CCL3, SNRPB, SRSF3, PTP4A3, ITPR1, DSCC1, CCND2, CALM2, SPATS2L, DDHD1, PSME2, LSM2, CD70, HSBP1, SERBP1, LAG3, RRM1, SERPINB9, MALT1, IFT25, MRPL15, CISD3, SRGN, CENPM, MTCH2, CEP41, CKS1B, PDCD1, SMAP2, PTGER2, TACC3, NOP56, NCAPG2, XRCC4, RAB11FIP1, CSRNP1, CCNE2, IFI35, CD7, CDCA2, DYNC2I2, NKG7, ITGB3BP, SPRY1, NR3C1, RNF213, ADK, SOCS3, DHFR, TXN, IFIH1, CCNF, APLP2, KIR2DL4, CLNK, KIAA0319L, POLQ, PLK1, HSPE1, FURIN, YWHAH, ATP1B3, TNFSF10, H4C3, CALM3, SELL, CCDC50, CCT2, ARID5B, CTNNBIP1, HIF1A, NRM, GOLIM4, PDIA6, FANK1, SIRPG, HLA-DMB, DNAJB1, TSPAN2, TCEAL4, PXMP2, TGIF1, SOD2, PHF19, ZNRF1, CDCA3, POC1A, YBX1, CAPG, HSPA8, SLC27A2, ASF1A, RHOC, SNRPG, TNFRSF25, PSMA3, H1-10, KIF22, FBXO5, SLC25A19, HLA-DPB1, DYNLL1, RAD21, HMGB3, BTG2, FAM43A, CD200R1, CCR7, BCL2L12, TNFSF8, GCNT1, DEPDC1B, SET, CRELD2, KIF18A, HNRNPH1, HAUS1, CD82, HS3ST3B1, TPGS2, RBBP8, VCAM1, MAL, B3GNT2, PHB1, TMA16, RRM2, TOMM5, GBP2, SKA3, RAB33A, SEC11C, MRPL12, RFC4, IL18RAP, COX8A, GPSM2, BATF, TUBA4A, NPM3, ARL3, ALDOA, LRRC59, TRAT1, CTSW, DEPDC1, CDCA8, PTGER4, POLD1, BTG3, NCAPH2, CRTAM, STIP1, MX1, TSPAN17, SEMA4A, UBE2T, ACTG1, PSIP1, VRK1, CYCS, TNF, BUB1, CD79B, UGP2, ANXA5, CDKN2C, IL23R, CBR3, NASP, ESCO2, CD151, BLM, EED, PPIA, BRCA1, IFITM3, NFKB2, CXCR3, KRT86, CKAP2, CDKN2A, RBPJ, HAUS8, CAV1, FOSB, THADA, TEX30, NUDT1, MS4A6A, LRRC45, SHMT2, DTL, SOCS1, CTSB, AHCY, KIF15, KLRC1, NFATC1, PPM1G, PTTG1, NCF1, STAT1, FOXRED1, SIRAL2, CD6, WDR76, ASB2, ADGRG1, HSP90AA1, SKA2, HSPA5, TMEM167A, SIAH2, CLIC3, MRPL51, IFI27, CD55, EOMES, HLA-DQB1, CPM, ADTRP, ENTPD1, WDR1, NHP2, MAGEH1, NCAPH, MRPS16, KIF20A, MIS18A, GBP4, MRPL37, PFKP, SKA1, F5, FOS, BIRC3, VDAC1, GEN1, OTUD5, HSPA9, NPDC1, LDHA, HAT1, CHMP5, OAS1, PMVK, WDHD1, CDC45, SMC2, TRAF3, TALDO1, TIMD4, TYMP, CD38, EIF4A3, SOX4, TIMM10, PFN1, MZB1, DUT, MTFR2, EZR, CITED2, PRNP, LIG1, ANKRD10, BHLHE40, KLRC2, BRCA2, PHLDA1, HJURP, MND1, GK, ARHGAP11A, EIF5A, E2F8, MAGOHB, PTGIR, TRAF1, FKBP11, CKLF, MCM5, IER2, LAPTM4B, RIGI, RAD51C, FCMR, SMS, TNS3, CCL4, PABPC4, MAP2K3, AGTRAP, VDR, MSH2, MZT2B, SMC1A, SRGAP3, PIM3, SFT2D1, MZT2A, POLE2, EFHD2, GZMK, HSD17B10, MTHFD1, TOPBP1, DONSON, HPRT1, HLA-DRB1, DTYMK, PTPN6, CD27, ACOT9, ACYP1, COPRS, SPDL1, ANAPC11, DAPP1, IL7R, GCNT2, CCT5, MGST2, KIF4A, TAGAP, XRCC2, SNX9, ANXA2, TNFRSF9, STING1, CD69, LEF1, COX20, ING2, FEN1, RMDN1, PRDX1, H2AC6, SSRP1, SPC24, NEDD9, SUZ12, ICA1, TNFSF14, SUPT16H, LAIR2, HLA-DPA1, TNIP1, E2F1, TSPYL2, UHRF1, SATB1, FOSL2, NUP62, HSPH1, RGS13, GLA, RUNX3, GZMM, HMGB1, UCP2, LIMS1, ZWILCH, BANF1, MRPS25, PLSCR1, JAKMIP1, MAD2L1, ISG15, LGALS3, PASK, GSTO1, EPSTI1, TPX2, PRDM1, HNRNPD, CDKN1A, NAP1L1, RFTN1, CENPK, PLK4, ANKRD28, HNRNPF, ATAD2, FAM3C, MCM2, APOBEC3C, FANCL, CCNB2, GADD45B, NUF2, H2BC9, LACTB, PIM1, TCF7, CBX5, ACP5, DENND6B, ACAT2, FXYD2, ILF2, IL2RB, LGALS3BP, GPR68, HADHB, FRMD4B, GALM, HSPA1A, CCDC28B, PAK1IP1, HTATIP2, LSM4, IL17A, FIBP, SUB1, GPR171, KLRD1, HDAC7, NR4A1, NDFIP2, SIVA1, ZC2HC1A, GLRX, PTPRN2, GTPBP4, CCDC18, PRDX4, CPEB4, SAC3D1, TPM4, HAVCR2, VIM, CTSZ, MACROH2A1, HSP90AB1, CEP78, PPA1, CHN1, DCTPP1, MTHFD1L, TARS1, YPEL5, TUBA1A, GATA3, PARPBP, CPNE2, GZMH, NDUFAB1, ICOS, ZFP36L1, KIF20B, IFI44, TMEM140, TIPIN, CTPS1, MAST4, DNAJC15, TRIB2, IL4I1, CTNNAL1, ZEB2, IFI6, CDC20, LSM5, PRR5L, SDC4, CAMK1, MELK, H2AZ2, NCR3, TRIP13, BAX, SESN3, IDH2, CCNB1, ARG2, ACTB, HIRIP3, UQCRC2, CCT3, CENPF, WBP4, GBP1, TNFRSF4, NCAPG, SAE1, LGALS9, SRSF2, GADD45A, ID3, PGM2L1, CASP2, FAIM2, TIGIT, RILPL2, FAS, CRADD, CENPL, CTNNB1, DYNC1I2, CPAP, TFDP1, CISD2, TSHZ2, SYNGR2, OLA1, PTMS, PRELID1, PSMD1, IL32, IFIT1, ECT2, SMC3, ASF1B, SH2D2A, FOXM1, PHYKPL, PRDX2, P4HB, VAV1, ITGA1, ID2, KDM6B, CBX1, GAPDH, TRIM59, CENPN, PDIA4, NUCKS1, CLSPN, PSMA6, CD8B, TUBA1B, CENPU, HOXB2, TKT, LMO4, SERPINB6, TNIP3, PON2, RUMY4, C12orf75, PTMA, GUSB, HSP90B1, PLIN2, PBK, TNIP2, DUSP2, HNRNPLL, IFI27L1, PHB2, DIAPH3, ACSL4, MCM6, SMCO4, ARL6IP1, MDH1, TSC22D1, CCT6A, CYSLTR1, TRIB1, YWHAQ, IFIT2, RHOG, GGT1, TNFSF13B, FAM111A, MRPL52, S100A6, CCNA2, CDCA5, CTSD, HMGN2, MMS22L, ZNF331, DDX21, RHBDD2, PGAM1, OXCT1, ANP32B, TGFB1, CENPE, EIF3A, IRF8, ZWINT, CDC6, CCDC167, TXNDC11, MRPS6, PAFAH1B3, NT5C3A, FANCD2, COTL1, RORA, IRF7, MYL6, RASD1, RSAD2, PPP2R2B, KIF23, TUBA1C, SRP72, ODC1, NPM1, DARS1, POLD2, COX17, PLK3, CDIP1, NCAPD2, FAM110A, PPM1K, CD83, ETV7, PLPP1, MYO7A, FKBP1A, CPNE7, REEP4, APOBEC3H, CEP152, PMAIP1, SLC3A2, HSPD1, CALR, MKI67, FKBP5, FANCB, NUSAP1, GTF3C6, NDC80, UBE2C, CXCL13, FH, POU2AF1, VRK2, CNP, GZMA, IRAG2, BATF3, LMCD1, COX5A, CTSL, CKAP2L, LTB, LY96, CHMP4B, PSMC3, SNRPE, SQLE, IDH3A, PELI1, SUPT3H, SNRPF, COCH, GTSE1, FANCG, ZC3H12A, USP36, DNPH1, CBX3, TSPAN5, PLEKHF1, H1-2, ISG20, CFLAR, TBC1D4, AFAP1L2, PHACTR2, CDK1, VDAC3, MTHFD2, IFNG, STOML2, HDIP1, DKC1, EDARADD, PRDX3, CTSH, STMN1, EGR2, NCAPD3, NR4A3, NAMPT, PTPN1, PERP, UBE2F, PFKFB3, BARD1, ENO1, CMPK2, PPP1R14B, ITGAE, TAGLN2, HSPB1, BAK1, PIM2, CMC1, HACD1, BIRC5, UBE2L6, TUBB4B, UCHL3, NUCB2, GNA15, RFC2, DUSP10, SERPINB1, TBX21, BTLA, TESC, PPIF, DDX60, CCDC34, MSH6, SORL1, TTK, DSN1, TMEM106C, PRF1, CD28, FCRL3, RTKN2, ARHGEF39, RACGAP1, RGS16, IL26, KCNN4, FABP5, OAS2, DNA2, IKZF4, TOX2, CENPA, IL21R, CCR5, SHCBP1, RBM17, PSMD14, PDCD5, CD200, ATAD5, TMSB10, FASLG, SDCBP, JUNB, HMMR, SLC16A1, POLD3, SLC25A3, H2AZ1, XRCC5, LTA, TPI1, RSRC1, SFPQ, MYBL2, HMGA1, MYL6B, CTSC, PGK1, TOX, DAPK2, CCL20, HADH, DBF4, HNRNPR, KLRG1, THOC3, TIMELESS, KLRB1, UBE2S, SACK1D, RPA3, CREM, CEP15, NUDT21, C21orf58, H2AX, SLC16A3, RGS1, GCHFR, GRINA, GRAMD1A, GNL3, JUN, PSAT1, RAN, OASL, GLUL, PSMB2, KIFC1, HELLS, PRMT1, CXCR6, SAMD9L, ABI2, ALDOC, ZFP36L2, AHI1, LRR1, EXOSC8, GPI, CDK2AP2, CUL9, TTF2, HSPA6, GOLGA4, FDPS, CDK6, OIP5, SAT1, MXD3, USP1, RFC3, TUBG1, LMNA, SNRNP25, GNG4, UNG, BCAS4, AURKA, SHMT1, IL2RA, RCCD1, MANF, TNFSF4, TNFRSF8, FAM111B, NINJ2, MCM10, RAD51AP1, PARP1, SMC4, CHEK1, IZUMO4, SEC14L1, SLC43A3, EZH2, PAICS, CCR6, ATOX1, HOPX, NEIL3, ANP32A, ARHGAP11B, SPAG5, FIRRM, HMGB2, SPC25, HNRNPAB, GSTP1, CTLA4, SLC1A5, CHAF1A, DEK, ZNF683, ADI1, SLC1A4, CD9, CYC1, CORO1A, BCL2L1, PLAC8, POU2F2, MCM7, FAM174B, HEXIM1, OAS3, LGALS1, ZG16B, LAP3, BLVRA, SYNCRIP, NBL1, DDIT4, ARPC5, GGCT, MCM8, CDK4, MIS18BP1, SPCS3, LMNB1, USP18, MAP3K8, CDC25B, NMI, GMNN, SLC7A5, NEK2, FOXP3, CDCA7L, DLD, XCL1, MIF, CCT8, PLIN3, ALOX5AP, PCNA, NIBAN1, BST2, IGFL2, RNGTT, CD8A, PRIM1, LRRC42, SLC20A1, HLA-DRA, SLIRP, KNSTRN, MCM4, DNMT1, RUNX2, HAPLN3, SLC25A5, MGAT1, MT2A, CDT1, SNX10, PSMB5, GEM, AIF1, CXCR4, CKS2, RBBP7, PARVB, CENPH, CD63, ASPSCR1, GNLY, SPOCK2, HNRNPA1, CMSS1, CASP3, GBP5, VPS37B, C1orf162, AP1S2, CENPQ, SC5D, UQCC2, DNAJC9, WIPF3, IL18R1, FANCI, SNRPA, SYTL3, TOP2A, MCM3, RBM3, ZBTB32, TXNDC17, REXO2, KIF11, C16orf54, PSMG1, CEP55, LAMP3, CCR1, GRSF1, C1QBP, KDSR
